Gene lists read by software from the paper's tables and supplementary files (Rummagene). Names were converted to human gene symbols, whatever the organism studied; row order is not kept.

Genes (10): ALPL SOX9 TLR2 TGFB1 PDGFRB TLR4 COL1A1 IL6 COL2A1 RUNX2
Column: IEJ-55-1212.nxml--Ensemble_gene_ID
Caption: Cells were cultured for 7 and **1**  Primer sequence for quantitative PCRENSG00000113721ENSG00000136244ENSG00000137462ENSG00000136869ENSG00000105329ENSG00000125398ENSG00000139219ENSG00000108821ENSG00000124813ENSG00000162551

Paper: PMC9826515
